Paper: PMC7050529
Source: Rummagene, which extracts columns of genes from supplementary tables. Genes are given as human symbols even where the study used another organism, and not in the table's order.

Column: supp_gr.254904.119_Supplemental_Table_S7.xls-Supplemental_Table_S7E-Possible_functional_interpretations_of_genes_E_Average_variance_in_interindividual_gene_expression_levels
Caption: Supplemental Material
Genes (876): AASDHPPT, ABCB7, ABCD3, ABCG2, ABHD18, ABITRAM, ABRAXAS2, ACADM, ACADSB, ACAP3, ACD, ACOT8, ACSM5, ACTC1, ACTR8, ACVRL1, ADAMTS4, ADCY5, ADORA2A, AGGF1, AGL, AHCY, AIFM1, AKAP19, AKAP6, ALDH5A1, ALKBH8, AMIGO1, ANAPC16, ANK3, ANKRD40, ANKS3, AP3M1, APC, APOD, APP, APPL1, ARHGAP12, ARHGAP17, ARHGEF6, ARIH1, ARK2N, ARL6IP4, ARL6IP5, ARMC1, ARMCX3, ARSA, ASB8, ASPG, ASXL2, ATAD1, ATE1, ATG16L2, ATG4A, ATP11A, ATP1B3, ATRNL1, ATXN2L, AZGP1, B3GLCT, B4GALT1, BAALC, BAG5, BCAR1, BECN1, BICRA, BPNT1, BRAP, BRICD5, BRMS1L, BROX, BTBD1, BZW2, C10orf143, C14orf93, C16orf46, C1orf56, C3orf52, C6orf62, CA13, CACNA2D1, CAMK2D, CAMLG, CAMSAP1, CAMTA2, CAPRIN2, CAPZA2, CARD9, CASKIN1, CAST, CBLL1, CC2D1A, CCDC134, CCDC159, CCDC183, CCDC43, CCDC69, CCDC77, CCDC8, CCNK, CCSER2, CD151, CD320, CD40, CD72, CDC25B, CDC27, CDC37, CDC42EP3, CDCA7L, CDK5RAP1, CDR2, CELF2, CENPT, CEP15, CEP43, CERS5, CERT1, CFAP418, CFD, CFL1, CFL2, CHD4, CHST7, CIB1, CIB2, CIMIP2A, CINP, CIP2A, CIPC, CLASP1, CLCN4, CLIP4, CLPB, CLTC, CMAS, CMTM8, CMYA5, CNKSR1, CNOT1, CNTD1, COA4, COLGALT1, COMMD6, COPG2, COQ3, CORO6, COX17, CPAMD8, CPLANE1, CPNE1, CPPED1, CPSF7, CRACR2B, CRAT, CRBN, CREB3L1, CRIPT, CRTC2, CRYZL1, CSDE1, CSNK2B, CUL2, CUL3, CUL4A, CUX1, CX3CR1, CXCR6, CXXC1, CYB5B, CYB5R4, CYB5R5, CYGB, CYP2U1, CYP4B1, DAAM1, DALRD3, DCAF8, DCPH1, DCTN4, DCTN5, DDHD2, DDX1, DDX27, DDX46, DDX55, DEDD, DENND1B, DESI1, DFFB, DGCR2, DHPS, DHRS12, DHX32, DHX34, DHX36, DHX38, DLAT, DLL1, DMAC2L, DMD, DMKN, DNAAF11, DNAAF4, DNALI1, DNASE1L1, DNLZ, DNM1L, DOC2A, DPP7, DPYD, DRAP1, DSC2, DST, DUS4L, DUSP3, DXO, DYNC1LI1, DYRK2, E2F4, EBF4, ECRG4, EDF1, EEF1E1, EEF2K, EFR3A, EGFL7, EGFL8, EHBP1L1, EID1, EIF1, EIF3A, EIF4E, EIF4H, ELL2, ELMO3, ELP4, EMD, EML3, ENGASE, EOGT, EPHX2, EPS8L1, ERCC8, ERGIC1, ERLEC1, ESRRG, ETFRF1, EVA1C, EXOC1, FAAP20, FAM120A, FAM13B, FAM149A, FAM20B, FAM241B, FAM43A, FAM89B, FASTKD2, FAU, FBXL17, FBXL5, FBXO21, FBXO25, FBXO32, FECH, FGF1, FHL1, FHOD3, FIS1, FKBP8, FLT3LG, FNBP1L, FOCAD, FUZ, FYCO1, GABRE, GADD45GIP1, GAK, GALNT1, GDPD3, GET1, GGT7, GHITM, GINM1, GIT2, GLB1, GLE1, GLOD4, GNG5, GNS, GOLGA1, GOLGA2, GPR107, GPRASP2, GRAMD1B, GRSF1, GSDMD, GSK3B, GTPBP8, GUF1, H2BC11, HAUS2, HAUS7, HBP1, HDAC5, HDAC7, HDAC9, HDDC2, HELLS, HERC1, HERC3, HGS, HINT3, HJV, HLTF, HMGB1, HMOX2, HOMER1, HOXB2, HPCAL1, HPS3, HSD17B8, HSF1, HSPA14, HTD2, IBTK, IFIT2, IFT70B, IGFBP4, IL15, IL15RA, IL18BP, IL27RA, IMMT, INHBB, INO80E, INPP5A, INPP5B, INPP5F, IPO8, IRF2, IRF7, ISOC1, ITFG1, JAK2, JDP2, JOSD1, KANK2, KAT7, KAT8, KAZN, KCNJ8, KDM1B, KHSRP, KIAA1328, KIF13A, KIF1B, KIF3A, KIFBP, KLF2, KLF4, KLHDC2, KLHL27, KLHL9, KPNB1, KTN1, KXD1, L2HGDH, LAMA5, LAMTOR4, LANCL1, LEMD2, LENG8, LEO1, LIMCH1, LIN52, LIN9, LMBR1L, LNPK, LPCAT2, LRBA, LRIG1, LRRC24, LRRN1, LZTS2, LZTS3, MADD, MAIP1, MAMDC4, MAP3K10, MAP3K21, MAP4, MAP9, MAPDA, MAPK1, MAPK12, MAPK9, MAPKAPK2, MAPRE2, MARCHF6, MAX, MBD5, MBLAC2, MCM4, MCRIP1, MDH1, MED20, MEF2A, METTL17, METTL26, MFAP5, MFN1, MFN2, MFSD12, MGA, MGAT1, MGAT5, MICAL2, MIOS, MKRN2, MMP24, MNAT1, MOGS, MOK, MOV10, MPG, MPI, MRNIP, MRPL44, MRPL52, MRPS16, MRPS30, MRPS35, MSH2, MSH5, MSI2, MSMP, MSX1, MTA1, MTCH1, MTNAP1, MXI1, MYCBPAP, MYDGF, MYOCD, MYOM2, MZF1, NAA50, NACA, NACC2, NADSYN1, NAP1L3, NBEA, NBN, NBR1, NCOA2, NDFIP1, NDUFA9, NDUFAF3, NDUFS1, NDUFS3, NDUFS4, NDUFV3, NEDD8, NEK1, NEK9, NENF, NFXL1, NHERF2, NIPAL3, NIPSNAP3B, NKX3-1, NMNAT1, NNT, NOP53, NOS3, NPDC1, NPM3, NPRL3, NR1H3, NR2C2AP, NRDE2, NSA2, NSUN6, NSUN7, NT5DC2, NTAQ1, NTHL1, NTPCR, NUBPL, NUDC, NUDT13, NUMBL, NUP133, NUP205, NXT1, OARD1, OCIAD1, OPA1, OPHN1, OSBP2, OSBPL2, OTUD6B, OXCT1, PABPC1, PABPC1L, PAFAH1B1, PAM, PARP14, PARP15, PARP3, PAWR, PBLD, PBX1, PCBP2, PCDH7, PCDHB13, PCED1A, PCGF3, PCNT, PCNX3, PCYT1A, PDE4A, PDHB, PDLIM5, PDSS2, PDXDC1, PEDS1, PELI3, PFDN5, PGLS, PGS1, PHC2, PHF1, PHF2, PHKB, PHLDB2, PHPT1, PHYKPL, PICK1, PIEZO1, PIGB, PIGK, PIH1D2, PIK3R1, PIM1, PIP4K2A, PIP5K1B, PITPNC1, PJA2, PKD2L2, PKN1, PKN3, PLAA, PLEKHA2, PLEKHO1, PLK4, PLPP5, PLPPR2, PMFBP1, PNMA8A, PNPLA4, POLR1F, POLR2C, POLR2H, POLR2I, POLR2J, POLR2L, POLR2M, PPA2, PPFIBP1, PPIP5K2, PPM1A, PPM1B, PPM1K, PPP1CB, PPP1R12B, PPP1R12C, PPP1R14A, PPP1R35, PPP3CB, PPP6R1, PPP6R3, PPRC1, PPTC7, PQBP1, PRICKLE1, PRKACB, PRKN, PRPF31, PRPS1, PSD4, PSMA4, PSMD1, PSMD6, PSMD9, PSTK, PTBP1, PTDSS1, PTGDS, PTH1R, PTPN3, PUM1, PYGB, QTRT1, R3HDM1, R3HDM2, RAB11B, RAB18, RAB21, RAB2A, RAB3IP, RAB4A, RAB5A, RAB6A, RABEP2, RABGAP1, RABGAP1L, RABGGTA, RACK1, RAD21, RANBP3, RANBP6, RANGRF, RAP1GAP2, RAPGEF3, RASL11B, RASSF3, RBFA, RBM10, RBM19, RBM39, RCAN2, RCHY1, RCN1, REEP5, RELA, REST, REXO5, RFC1, RFTN1, RFX1, RHNO1, RIOK3, RIPOR3, RNF14, RNF141, RNF180, RNF20, RNF216, RNGTT, RNPEPL1, ROBO3, ROM1, RPA1, RPL21, RPL37A, RPL41, RPL6, RPP14, RPP21, RPS16, RPS19BP1, RPS5, RPS8, RRM1, RRM2B, RSPH3, RSPO1, RTCA, RTF1, RUVBL2, RYR2, SAAL1, SAMD10, SAMM50, SARNP, SBNO1, SCAF1, SCAF8, SCO1, SCRIB, SCYL3, SDK2, SEC61B, SEMA4C, SERF2, SET, SETD3, SF3A2, SH3GL2, SH3RF2, SHKBP1, SIAE, SIPA1L3, SIVA1, SLAIN2, SLC25A12, SLC25A21, SLC25A26, SLC25A35, SLC25A46, SLC27A3, SLC2A5, SLC49A4, SLC4A1AP, SLC66A2, SLMAP, SMAGP, SMAP1, SMIM7, SNAPC5, SNRPA, SNRPB, SNRPF, SNX13, SORBS2, SOX18, SP100, SPDYA, SPIRE2, SPNS2, SRP9, STAMBP, STARD3, STK38, STK38L, STPG1, STRN, STUB1, STYXL1, SUCLA2, SUMO3, SUSD5, SVIL, SYNE2, SYNJ2BP, SYNM, TACC3, TAF10, TBC1D14, TBC1D17, TBCA, TBCD, TCF3, TCIRG1, TCOF1, TCTN3, TDRD10, TEFM, TEN1, TENM2, TEX2, TFDP2, TFE3, TGM1, THEM4, THUMPD3, TIMM50, TLNRD1, TMED7, TMEM109, TMEM120A, TMEM138, TMEM141, TMEM182, TMEM184B, TMEM267, TMEM35B, TMEM65, TNFRSF14, TNIK, TNIP2, TNRC6B, TNS1, TNS2, TOMM70, TOP2B, TOR1AIP1, TPM3, TPRKB, TRAK1, TRAPPC12, TRAPPC13, TRAPPC6B, TRDMT1, TRIM23, TRIM32, TRIM55, TRIM6, TRIM8, TRIR, TRMT1, TRMT112, TSLIG3A, TSPAN12, TSPYL1, TSSC4, TSSK3, TSTD1, TTC32, TTC4, TUBB3, TUBE1, UBA3, UBALD1, UBALD2, UBE2J2, UBE3C, UBP1, UBQLN1, UBR7, UBXN11, UCHL5, UEVLD, UFM1, UQCC2, URI1, USP16, USP22, USP28, UTP14C, UTP15, UXT, VAMP3, VAMP5, VIPAS39, VPS28, VPS39, VPS52, VSIG2, VTA1, VWA5A, WARS1, WDR13, WDR18, WDR45, WDR48, WDR89, XPA, XPO4, XRCC3, YARS2, YEATS4, YIPF5, YME1L1, YTHDF3, ZACN, ZBTB17, ZBTB2, ZBTB4, ZC3H8, ZFAND6, ZFR, ZMYM2, ZMYND11, ZMYND19, ZNF148, ZNF17, ZNF235, ZNF263, ZNF276, ZNF277, ZNF428, ZNF436, ZNF45, ZNF524, ZNF688, ZNF710, ZNF766, ZNF783, ZNRD2, ZRANB3, ZSCAN9, ZZZ3
